Paper: PMC6775116
Gene lists read by software from the paper's tables and supplementary files (Rummagene). Names were converted to human gene symbols, whatever the organism studied; row order is not kept.

Column: 41598_2019_50335_MOESM3_ESM.xlsx-human-Name
Caption: nearly 3000 identified proteins and determined their depletion factors in pull-down experiments (Supplementary Table **2**)  Supplementary table 2
Genes (343): AAK1, ABL1, ABL2, ACVR1, ACVR1B, ACVR2A, ACVR2B, ADCK1, AKT1, AKT2, AKT3, ARAF, ATM, AURKA, AURKB, AURKC, AXL, BCR, BLK, BMP2K, BMPR1A, BMPR1B, BMPR2, BMX, BRAF, BRD2, BRD4, BRSK1, BRSK2, BTK, BUB1, CAMK1, CAMK1D, CAMK2B, CAMK2D, CAMK2G, CAMK4, CAMKK1, CAMKK2, CASK, CDC42BPA, CDC42BPB, CDC42BPG, CDC7, CDK10, CDK11B, CDK12, CDK13, CDK14, CDK16, CDK17, CDK18, CDK19, CDK2, CDK4, CDK5, CDK6, CDK7, CDK8, CDK9, CDKL5, CHEK1, CHEK2, CHUK, CILK1, CIT, CLK1, CLK2, CLK3, CLK4, COQ8A, CSF1R, CSK, CSNK1A1, CSNK1D, CSNK1E, CSNK1G1, CSNK1G2, CSNK1G3, CSNK2A1, CSNK2A2, DAPK1, DAPK2, DAPK3, DDR1, DDR2, DSTYK, DYRK1A, DYRK1B, DYRK2, EGFR, EIF2AK1, EIF2AK2, EIF2AK4, EPHA1, EPHA2, EPHA3, EPHA4, EPHA5, EPHA7, EPHB1, EPHB2, EPHB3, EPHB4, EPHB6, ERBB4, ERN1, FER, FES, FGFR1, FGFR2, FGFR3, FGR, FLT1, FLT4, FPGT, FRK, FYN, GAK, GRK2, GRK6, GSK3A, GSK3B, HCK, HIPK1, HIPK2, HIPK3, IGF1R, IKBKB, IKBKE, ILK, INSR, IRAK1, IRAK3, IRAK4, ITK, JAK1, JAK2, JAK3, KALRN, KIT, KSR1, LATS1, LATS2, LCK, LIMK1, LIMK2, LRRK2, LTK, LYN, MAP2K1, MAP2K2, MAP2K3, MAP2K4, MAP2K5, MAP2K6, MAP3K1, MAP3K11, MAP3K15, MAP3K2, MAP3K20, MAP3K3, MAP3K4, MAP3K5, MAP3K6, MAP3K7, MAP3K9, MAP4K1, MAP4K2, MAP4K3, MAP4K4, MAP4K5, MAPK1, MAPK10, MAPK11, MAPK13, MAPK14, MAPK3, MAPK6, MAPK7, MAPK8, MAPK9, MAPKAPK2, MAPKAPK3, MAPKAPK5, MARK1, MARK2, MARK3, MARK4, MAST2, MAST3, MASTL, MELK, MERTK, MET, MINK1, MKNK1, MKNK2, MLKL, MYLK, MYLK3, NEK1, NEK2, NEK3, NEK6, NEK7, NEK9, NLK, NRBP1, NTRK1, NUAK1, NUAK2, OXSR1, PAK1, PAK2, PAK4, PASK, PBK, PDGFRA, PDGFRB, PDIK1L, PDK1, PDK3, PDPK1, PHKG2, PI4K2A, PI4KA, PIK3C2B, PIK3C3, PIK3CB, PIK3CD, PIK3CG, PIK3R4, PIKFYVE, PIM1, PIM2, PIM3, PIP4K2A, PIP4K2B, PIP4K2C, PIP5K1C, PKMYT1, PKN1, PKN2, PKN3, PLK1, PLK4, PRKAA1, PRKAA2, PRKACA, PRKACB, PRKCA, PRKCB, PRKCD, PRKCE, PRKCH, PRKCI, PRKCQ, PRKCZ, PRKD1, PRKD2, PRKD3, PRKDC, PRKG1, PRKX, PRP4K, PTK2, PTK2B, PTK6, RAF1, RIOK1, RIOK2, RIPK1, RIPK2, RIPK3, RNASEL, ROCK1, ROCK2, RPS6KA1, RPS6KA2, RPS6KA3, RPS6KA4, RPS6KA5, RPS6KA6, RPS6KB1, RPS6KB2, RPS6KC1, SCYL1, SCYL2, SGK3, SIK2, SLK, SNRK, SRC, SRPK1, STK10, STK11, STK16, STK17A, STK17B, STK24, STK25, STK3, STK32C, STK33, STK35, STK38, STK38L, STK39, STK4, STRADA, SYK, TAOK1, TAOK2, TAOK3, TBK1, TEC, TEK, TESK1, TESK2, TGFBR1, TGFBR2, TLK2, TNIK, TNK1, TNK2, TP53RK, TRRAP, TTK, TTN, TWF1, TWF2, TXK, TYK2, TYRO3, UHMK1, ULK1, ULK3, VRK1, WEE1, WNK1, YES1, ZAP70

Column: 41598_2019_50335_MOESM3_ESM.xlsx-mouse-Name
Caption: nearly 3000 identified proteins and determined their depletion factors in pull-down experiments (Supplementary Table **2**)  Supplementary table 2
Genes (305): AAK1, ABL1, ABL2, ACAP1, ACVR1, ACVR1B, ACVR2A, ACVR2B, ADCK1, ADCK5, AKT1, AKT2, AKT3, ALK, ARAF, AURKA, AURKB, AXL, BCR, BMP2K, BMPR1A, BMPR1B, BMPR2, BMX, BRAF, BRD3, BRD4, BRSK1, BRSK2, BTK, CAMK1, CAMK1D, CAMK2A, CAMK2B, CAMK2D, CAMK4, CAMKK1, CAMKK2, CAMKV, CASK, CDC42BPA, CDC42BPB, CDK10, CDK12, CDK13, CDK14, CDK16, CDK17, CDK18, CDK2, CDK5, CDK6, CDK7, CDK9, CDKL2, CDKL5, CHEK1, CHEK2, CHUK, CILK1, CIT, CLK1, CLK2, COQ8A, COQ8B, CSF1R, CSK, CSNK1A1, CSNK1D, CSNK1E, CSNK2A1, CSNK2A2, DAPK1, DAPK2, DAPK3, DCLK1, DCLK2, DDR1, DDR2, DMPK, DSTYK, DYRK1A, DYRK1B, EGFR, EIF2AK1, EIF2AK2, EIF2AK4, EPHA1, EPHA2, EPHA3, EPHA4, EPHA5, EPHA6, EPHA8, EPHB1, EPHB2, EPHB3, EPHB4, EPHB6, ERBB4, ERN1, FES, FGFR1, FGFR2, FGFR3, FGR, FLT3, FLT4, FRK, FYN, GAK, GSK3A, GSK3B, HCK, HIPK1, HIPK2, IGF1R, IKBKB, IKBKE, ILK, INSR, IRAK1, IRAK3, IRAK4, ITK, JAK1, JAK2, JAK3, KDR, KIT, KSR1, LATS1, LCK, LIMK1, LIMK2, LRRK2, LYN, MAP2K1, MAP2K2, MAP2K3, MAP2K4, MAP2K5, MAP2K6, MAP3K1, MAP3K10, MAP3K11, MAP3K12, MAP3K13, MAP3K15, MAP3K2, MAP3K3, MAP3K4, MAP3K5, MAP3K6, MAP3K7, MAP4K1, MAP4K2, MAP4K4, MAP4K5, MAPK1, MAPK10, MAPK11, MAPK14, MAPK3, MAPK4, MAPK7, MAPK8, MAPK9, MAPKAPK2, MAPKAPK5, MARK1, MARK2, MARK4, MAST1, MAST2, MAST3, MAST4, MERTK, MET, MINK1, MKNK1, MKNK2, MST1R, MTOR, MYLK, MYLK2, MYLK3, MYLK4, NEK1, NEK3, NEK4, NEK7, NEK9, NTRK1, NTRK2, NTRK3, NUAK1, OXSR1, PAK2, PAK4, PAK5, PAK6, PBK, PDGFRA, PDGFRB, PDK1, PDK2, PDK3, PDK4, PDPK1, PHKG1, PHKG2, PI4KA, PIK3C3, PIK3CB, PIK3R4, PIKFYVE, PIM1, PIM3, PIP4K2A, PIP4K2B, PIP4K2C, PIP5K1C, PKN1, PKN2, PLK4, PNCK, PRKAA1, PRKAA2, PRKACA, PRKACB, PRKCA, PRKCB, PRKCD, PRKCE, PRKCQ, PRKD1, PRKD2, PRKD3, PRKG1, PRKG2, PTK2, PTK2B, RAF1, RET, RIOK2, RIPK2, RIPK3, RNASEL, ROCK2, RPS6KA1, RPS6KA2, RPS6KA3, RPS6KA4, RPS6KA5, RPS6KA6, RPS6KB1, SBK1, SGK1, SGK2, SGK3, SIK1, SIK2, SLK, SNRK, SPEG, SRC, SRPK2, STK10, STK11, STK16, STK3, STK32C, STK33, STK35, STK38, STK38L, STK39, STK4, SYK, TAF1, TAOK1, TAOK2, TAOK3, TBK1, TEC, TEK, TESK1, TESK2, TGFBR1, TGFBR2, TIE1, TNIK, TNK2, TNNI3K, TRIM33, TTK, TYK2, ULK1, ULK2, ULK3, WEE1, WNK1, WNK2, YES1

Column: 41598_2019_50335_MOESM3_ESM.xlsx-rat-Name
Caption: nearly 3000 identified proteins and determined their depletion factors in pull-down experiments (Supplementary Table **2**)  Supplementary table 2
Genes (328): AAK1, ABL1, ABL2, ACVR1, ACVR1B, ACVR2A, ACVR2B, ACVRL1, ADCK1, ADCK5, AGK, AKT1, AKT2, AKT3, ALK, ALPK1, ARAF, ATM, AURKA, AURKB, BCR, BLK, BMP2K, BMPR1A, BMPR1B, BMPR2, BMX, BRAF, BRSK1, BRSK2, BTK, CAMK1, CAMK2A, CAMK2B, CAMK2D, CAMK2G, CAMK4, CAMKK1, CAMKK2, CAMKV, CASK, CCDC88B, CDC42BPA, CDC42BPB, CDK10, CDK12, CDK13, CDK14, CDK16, CDK17, CDK18, CDK2, CDK4, CDK5, CDK6, CDK7, CDK9, CDKL1, CDKL2, CHEK1, CHEK2, CHUK, CILK1, CIT, CLK1, CLK2, COQ8B, CSK, CSNK1A1, CSNK1D, CSNK1E, CSNK1G1, CSNK1G2, CSNK1G3, CSNK2A1, CSNK2A2, DAPK1, DAPK2, DAPK3, DCLK1, DCLK2, DCLK3, DDR1, DDR2, DGKA, DGKB, DGKG, DMPK, DSTYK, DYRK1A, DYRK1B, EGFR, EIF2AK1, EIF2AK2, EIF2AK4, EPHA1, EPHA10, EPHA2, EPHA3, EPHA4, EPHA5, EPHA6, EPHA7, EPHA8, EPHB1, EPHB2, EPHB3, EPHB6, ERBB4, ERN1, FES, FGFR1, FGFR3, FGFR4, FGR, FLT1, FLT3, FLT4, FRK, FYN, GAK, GRK2, GSK3A, GSK3B, HCK, HIPK1, HIPK2, HIPK3, IGF1R, IKBKB, IKBKE, ILK, INSR, IRAK1, IRAK3, IRAK4, ITK, JAK1, JAK2, JAK3, KALRN, KDR, KIT, KSR1, LATS2, LCK, LIMK1, LIMK2, LRRK2, LYN, MAP2K1, MAP2K2, MAP2K3, MAP2K4, MAP2K5, MAP2K6, MAP2K7, MAP3K1, MAP3K10, MAP3K11, MAP3K12, MAP3K2, MAP3K3, MAP3K4, MAP3K6, MAP3K7, MAP3K9, MAP4K1, MAP4K2, MAP4K3, MAP4K4, MAP4K5, MAPK1, MAPK10, MAPK11, MAPK14, MAPK3, MAPK4, MAPK7, MAPK8, MAPK9, MAPKAPK2, MAPKAPK3, MAPKAPK5, MARK1, MARK2, MARK3, MARK4, MAST1, MAST2, MAST3, MAST4, MATK, MELK, MERTK, MET, MKNK1, MKNK2, MST1R, MTOR, MYLK3, NEK1, NEK4, NEK6, NEK7, NEK9, NLK, NRBP1, NTRK1, NTRK2, NTRK3, NUAK1, NUAK2, OXSR1, PAK1, PAK4, PAK5, PAK6, PDGFRA, PDGFRB, PDIK1L, PDK1, PDK2, PDK3, PDPK1, PHKG1, PHKG2, PI4KA, PIK3C3, PIK3CD, PIK3R4, PIKFYVE, PIM1, PIM3, PIP4K2A, PIP4K2B, PIP4K2C, PIP5K1C, PKMYT1, PKN1, PKN2, PKN3, PLK1, PLK4, PNCK, PRKAA1, PRKAA2, PRKACA, PRKACB, PRKCA, PRKCB, PRKCD, PRKCE, PRKCG, PRKCQ, PRKD1, PRKD2, PRKD3, PRKG1, PRKG2, PRKX, PRP4K, PTK2, PTK2B, RAF1, RET, RIOK2, RIPK1, RIPK2, RIPK3, RNASEL, ROCK2, RPS6KA1, RPS6KA2, RPS6KA3, RPS6KA5, RPS6KA6, RPS6KB1, RPS6KC1, SGK1, SGK2, SGK3, SIK2, SLK, SNRK, SPEG, SRC, SRMS, STK10, STK11, STK16, STK17B, STK25, STK3, STK32B, STK32C, STK35, STK38, STK38L, STK39, STK4, STRADA, STRADB, SYK, TAOK1, TAOK2, TAOK3, TBK1, TEC, TEK, TESK1, TESK2, TGFBR1, TGFBR2, TIE1, TNK1, TNK2, TRIO, TWF1, TXK, TYRO3, ULK1, ULK2, ULK3, WEE1, WNK1, YES1, ZAP70

Column: 41598_2019_50335_MOESM7_ESM.xlsx-mini_vs_std_Dasatinib-Gene_name
Caption: sample yielded approximately 100 million cells from which we could obtain a total of 1.**6**  Supplementary table 6
Genes (236): AAK1, ABL1, ABL2, ACVR1, ACVR1B, ACVR2A, ACVR2B, ADCK1, AKT2, ARAF, AURKA, AURKB, AXL, BCR, BMP2K, BMPR1A, BMPR1B, BMPR2, BRAF, BRSK2, BTK, BUB1, CAMK2B, CAMK2D, CAMK2G, CAMKK1, CAMKK2, CDC42BPA, CDC42BPB, CDC42BPG, CDC7, CDK10, CDK12, CDK13, CDK14, CDK16, CDK17, CDK18, CDK2, CDK5, CDK7, CDK9, CDKL5, CHEK1, CHEK2, CHUK, CILK1, CIT, CLK1, COQ8A, CSK, CSNK1A1, CSNK1D, CSNK1E, CSNK2A1, CSNK2A2, DAPK1, DDR1, DSTYK, DYRK1A, EGFR, EIF2AK1, EIF2AK4, EPHA2, EPHA3, EPHA4, EPHA7, EPHB2, EPHB3, EPHB4, EPHB6, ERN1, FER, FES, FGFR1, FGFR2, FGFR3, FLT4, FRK, FYN, GAK, GSK3A, GSK3B, HCK, HIPK1, HIPK2, HIPK3, IGF1R, IKBKB, IKBKE, INSR, IRAK1, IRAK3, IRAK4, ITK, JAK1, JAK2, KDR, LATS1, LIMK1, LIMK2, LRRK2, LYN, MAP2K1, MAP2K2, MAP2K3, MAP2K4, MAP2K5, MAP2K6, MAP3K1, MAP3K11, MAP3K15, MAP3K2, MAP3K20, MAP3K3, MAP3K4, MAP3K5, MAP3K6, MAP3K7, MAP4K2, MAP4K3, MAP4K4, MAP4K5, MAPK1, MAPK14, MAPK3, MAPK6, MAPK7, MAPK8, MAPK9, MARK1, MARK2, MARK3, MARK4, MAST3, MASTL, MELK, MERTK, MET, MINK1, MKNK2, MYLK, MYLK3, NEK1, NEK2, NEK3, NEK6, NEK7, NEK9, NLK, NTRK1, NUAK1, OXSR1, PAK4, PAK6, PDGFRB, PDIK1L, PDPK1, PHKG2, PIK3C3, PIKFYVE, PIM1, PIM2, PIM3, PIP4K2A, PIP4K2B, PIP4K2C, PKMYT1, PKN1, PKN2, PKN3, PLK1, PLK4, PRKAA1, PRKAA2, PRKACB, PRKCA, PRKCB, PRKCD, PRKCI, PRKCQ, PRKCZ, PRKD1, PRKD2, PRKD3, PRKDC, PRKG1, PRKX, PTK2, PTK2B, RIOK2, RIPK2, RPS6KA1, RPS6KA3, RPS6KA4, RPS6KA5, RPS6KA6, RPS6KB1, SGK3, SIK2, SLK, SNRK, SRC, STK10, STK11, STK16, STK17A, STK17B, STK3, STK33, STK35, STK38, STK38L, STK39, STK4, STRADA, SYK, TAOK1, TAOK2, TAOK3, TBK1, TEC, TEK, TGFBR1, TGFBR2, TNIK, TNK1, TNK2, TP53RK, TTK, TYK2, TYRO3, ULK1, ULK3, WEE1, YES1

Column: 41598_2019_50335_MOESM7_ESM.xlsx-Dasatinib_PBMC_lysates-Protein_name
Caption: sample yielded approximately 100 million cells from which we could obtain a total of 1.**6**  Supplementary table 6
Genes (174): AAK1, ABL1, ABL2, ACVR1, AKT1, AKT2, BLK, BMP2K, BMPR2, BMX, BRAF, BTK, CAMK1D, CAMK2D, CAMK2G, CAMK4, CAMKK2, CDC42BPB, CDK10, CDK12, CDK13, CDK17, CDK2, CDK5, CDK6, CDK7, CDK9, CHEK2, CHUK, CLK1, CLK2, CLK3, COQ8A, CSK, CSNK1A1, CSNK1D, CSNK2A1, CSNK2A2, DYRK1A, DYRK1B, DYRK2, EIF2AK4, EPHA1, EPHA4, ERN1, FER, FES, FGR, FYN, GAK, GRK6, GSK3A, GSK3B, HCK, HIPK1, IKBKB, IKBKE, ILK, IRAK1, IRAK3, IRAK4, ITK, JAK1, JAK2, JAK3, KSR1, LATS1, LCK, LIMK1, LIMK2, LRRK2, LYN, MAP2K1, MAP2K2, MAP2K3, MAP2K4, MAP2K5, MAP2K6, MAP3K1, MAP3K11, MAP3K2, MAP3K20, MAP3K3, MAP3K4, MAP3K5, MAP3K7, MAP4K1, MAP4K2, MAP4K4, MAP4K5, MAPK1, MAPK14, MAPK3, MAPK7, MAPK8, MAPK9, MARK2, MARK3, MAST3, MERTK, MINK1, MYLK, NEK1, NEK6, NEK7, NEK9, NUAK2, OXSR1, PAK4, PDPK1, PHKG2, PIKFYVE, PIP4K2A, PIP4K2C, PKN1, PKN2, PRKAA1, PRKACA, PRKACB, PRKCA, PRKCB, PRKCD, PRKCH, PRKCQ, PRKD2, PRKD3, PRKDC, PRKG1, PRKX, PTK2, PTK2B, RIOK2, RIPK2, RIPK3, RPS6KA1, RPS6KA2, RPS6KA3, RPS6KA4, RPS6KA5, RPS6KB1, SGK3, SIK2, SLK, SNRK, SRC, STK10, STK11, STK16, STK17A, STK17B, STK3, STK35, STK38, STK38L, STK39, STK4, SYK, TAOK1, TAOK2, TAOK3, TBK1, TEC, TESK1, TGFBR1, TGFBR2, TNIK, TNK2, TP53RK, TXK, TYK2, ULK3, WEE1, YES1, ZAP70

Column: 41598_2019_50335_MOESM5_ESM.xlsx-Sheet1-Gene_name
Caption: all kinases captured with the lipid kinobeads (n = 2, see also Supplementary Table **4**)  Supplementary table 4
Genes (48): ABL1, ARAF, ATM, ATR, BCR, BMP2K, BRD2, BRD3, BRD4, CDK2, CDK9, COQ8B, CSNK1A1, CSNK1D, CSNK2A1, CSNK2A2, GSK3A, GSK3B, HIPK2, IRAK1, MAP3K15, MAP3K5, MAP3K6, MAP4K4, MAPK1, PI4K2A, PI4K2B, PI4KA, PI4KB, PIK3C2A, PIK3C2B, PIK3C3, PIK3CA, PIK3CB, PIK3CD, PIK3CG, PIK3R4, PIKFYVE, PIM1, PIM3, PRKDC, RIOK2, RIPK2, STK3, STK4, TRRAP, TYK2, UHMK1

Column: 41598_2019_50335_MOESM4_ESM.xlsx-old_kinobeads-Gene_Name
Caption: parasites (trypanosoma brucei and plasmodium falciparum) and the intracellular pathogen mycobacterium bovis. We identified **3**  Supplementary table 3
Genes (215): AAK1, ABL1, ABL2, ACVR1, ACVR1B, ACVR2A, ACVR2B, ACVRL1, ADCK1, ARAF, ATM, ATR, AURKA, AURKB, BCR, BMP2K, BMPR1A, BMPR1B, BMPR2, BMX, BRAF, BRD2, BRD3, BRD4, BRSK1, BRSK2, BTK, CAMK1D, CAMK2A, CAMK2B, CAMK2D, CAMK2G, CAMKK1, CAMKK2, CDC42BPG, CDK10, CDK12, CDK16, CDK2, CDK5, CDK7, CDK9, CHEK1, CILK1, CLK1, CLK2, COQ8A, COQ8B, CSF1R, CSK, CSNK1A1, CSNK1D, CSNK1E, CSNK1G1, CSNK1G3, CSNK2A1, CSNK2A2, DDR1, DDR2, DYRK1A, EGFR, EIF2AK1, EIF2AK4, EPHA1, EPHA2, EPHA3, EPHA4, EPHA5, EPHA6, EPHA7, EPHB1, EPHB2, EPHB3, EPHB4, EPHB6, FER, FES, FGFR1, FGFR2, FGFR3, FGR, FLT4, FRK, FYN, GAK, GSK3A, GSK3B, HCK, HIPK1, HIPK2, IGF1R, IKBKE, ILK, INSR, IRAK1, IRAK3, IRAK4, ITK, JAK1, JAK2, KDR, KIT, KSR1, LATS1, LCK, LIMK1, LIMK2, LYN, MAP2K2, MAP2K4, MAP2K5, MAP3K1, MAP3K11, MAP3K13, MAP3K2, MAP3K20, MAP3K3, MAP3K4, MAP3K5, MAP3K6, MAP4K1, MAP4K2, MAP4K3, MAP4K5, MAPK1, MAPK10, MAPK11, MAPK14, MAPK15, MAPK3, MAPK7, MAPK8, MAPK9, MAPKAPK3, MARK1, MARK2, MARK3, MARK4, MELK, MERTK, MET, MYLK3, NEK2, NEK6, NEK9, NLK, NTRK1, NUAK1, PAK4, PDGFRA, PDGFRB, PDIK1L, PDPK1, PHKG2, PI4KA, PIK3C2B, PIK3CG, PIK3R4, PIM1, PIM3, PIP4K2A, PIP4K2B, PIP4K2C, PKMYT1, PKN1, PKN2, PKN3, PLK4, PRKAA1, PRKAA2, PRKCA, PRKCB, PRKCD, PRKCQ, PRKD2, PRKDC, PRKG1, PTK2, PTK2B, RIPK2, RIPK3, RPS6KA1, RPS6KA2, RPS6KA3, RPS6KA4, RPS6KA5, RPS6KA6, SIK2, SLK, SRC, STK16, STK3, STK33, STK4, SYK, TAOK1, TAOK2, TAOK3, TBK1, TEC, TEK, TESK1, TESK2, TGFBR1, TGFBR2, TNIK, TNK1, TNK2, TTK, TYK2, TYRO3, ULK1, ULK3, WEE1, YES1

Column: 41598_2019_50335_MOESM4_ESM.xlsx-new_kinobeads-Gene_Name
Caption: parasites (trypanosoma brucei and plasmodium falciparum) and the intracellular pathogen mycobacterium bovis. We identified **3**  Supplementary table 3
Genes (332): AAK1, ABL1, ABL2, ACVR1, ACVR1B, ACVR2A, ACVR2B, ACVRL1, ADCK1, ADCK5, AKT1, AKT2, ARAF, ATM, ATR, AURKA, AURKB, AURKC, AXL, BCR, BMP2K, BMPR1A, BMPR1B, BMPR2, BMX, BRAF, BRD2, BRD4, BRSK1, BRSK2, BTK, BUB1, BUB1B, CAMK1, CAMK1D, CAMK2A, CAMK2B, CAMK2D, CAMK2G, CAMKK1, CAMKK2, CASK, CDC42BPA, CDC42BPB, CDC42BPG, CDC7, CDK10, CDK11B, CDK12, CDK13, CDK14, CDK16, CDK17, CDK18, CDK2, CDK4, CDK5, CDK6, CDK7, CDK8, CDK9, CDKL2, CDKL5, CHEK1, CHEK2, CHUK, CILK1, CIT, CLK1, CLK2, CLK3, COQ8A, COQ8B, CSF1R, CSK, CSNK1A1, CSNK1D, CSNK1E, CSNK1G3, CSNK2A1, CSNK2A2, DAPK1, DAPK2, DAPK3, DDR1, DDR2, DSTYK, DYRK1A, DYRK1B, DYRK2, EGFR, EIF2AK1, EIF2AK2, EIF2AK3, EIF2AK4, EPHA1, EPHA2, EPHA3, EPHA4, EPHA5, EPHA6, EPHA7, EPHA8, EPHB1, EPHB2, EPHB3, EPHB4, EPHB6, ERBB4, ERN1, FER, FES, FGFR1, FGFR2, FGFR3, FGFR4, FGR, FLT4, FRK, FYN, GAK, GSK3A, GSK3B, HCK, HIPK1, HIPK2, HIPK3, HIPK4, IGF1R, IKBKB, IKBKE, ILK, INSR, IRAK1, IRAK3, IRAK4, ITK, JAK1, JAK2, JAK3, KDR, KIT, KSR1, LATS1, LATS2, LCK, LIMK1, LIMK2, LRRK2, LTK, LYN, MAP2K1, MAP2K2, MAP2K3, MAP2K4, MAP2K5, MAP2K6, MAP3K1, MAP3K10, MAP3K11, MAP3K15, MAP3K2, MAP3K20, MAP3K3, MAP3K4, MAP3K5, MAP3K6, MAP3K7, MAP3K9, MAP4K1, MAP4K2, MAP4K3, MAP4K4, MAP4K5, MAPK1, MAPK10, MAPK11, MAPK14, MAPK15, MAPK3, MAPK6, MAPK7, MAPK8, MAPK9, MAPKAPK3, MAPKAPK5, MARK1, MARK2, MARK3, MARK4, MAST1, MAST2, MAST3, MASTL, MELK, MERTK, MET, MINK1, MKNK1, MKNK2, MST1R, MYLK, MYLK3, NEK1, NEK11, NEK2, NEK3, NEK6, NEK7, NEK9, NLK, NRK, NTRK1, NUAK1, NUAK2, OXSR1, PAK2, PAK4, PBK, PDGFRA, PDGFRB, PDIK1L, PDPK1, PHKG2, PI4K2B, PI4KA, PIK3C2B, PIK3C3, PIK3R4, PIKFYVE, PIM1, PIM2, PIM3, PIP4K2A, PIP4K2B, PIP4K2C, PIP5K1A, PKMYT1, PKN1, PKN2, PKN3, PLK1, PLK2, PLK4, PRKAA1, PRKAA2, PRKACA, PRKACB, PRKCA, PRKCB, PRKCD, PRKCI, PRKCQ, PRKCZ, PRKD1, PRKD2, PRKD3, PRKDC, PRKG1, PRKG2, PRKX, PRP4K, PTK2, PTK2B, PTK6, RET, RIOK1, RIOK2, RIPK1, RIPK2, RIPK3, RIPK4, RNASEL, ROCK1, ROCK2, RPS6KA1, RPS6KA2, RPS6KA3, RPS6KA4, RPS6KA5, RPS6KA6, RPS6KB1, SBK2, SGK3, SIK1, SIK2, SLK, SNRK, SRC, SRPK1, STK10, STK11, STK16, STK17A, STK17B, STK3, STK33, STK35, STK36, STK38, STK38L, STK39, STK4, STRADA, STRADB, SYK, TAOK1, TAOK3, TBK1, TEC, TEK, TESK1, TESK2, TGFBR1, TGFBR2, TLK1, TLK2, TNIK, TNK1, TNK2, TP53RK, TRRAP, TTK, TTN, TYK2, TYRO3, UHMK1, ULK1, ULK3, WEE1, WNK1, YES1

Column: 41598_2019_50335_MOESM6_ESM.xlsx-Sheet_1-Gene_Name
Caption: in the same experiment (d) Representative data for (c) using a lysate mixture of K**5**  Supplementary table 5
Genes (277): AAK1, ABL1, ABL2, ACVR1, ACVR1B, ACVR2A, ACVR2B, ADCK1, AKT1, AKT2, ARAF, ATM, AURKA, AURKB, AXL, BCR, BMP2K, BMPR1A, BMPR1B, BMPR2, BMX, BRAF, BRD4, BRSK1, BRSK2, BTK, BUB1, CAMK1, CAMK2A, CAMK2B, CAMK2D, CAMK2G, CAMKK1, CAMKK2, CDC42BPA, CDC42BPB, CDC42BPG, CDK10, CDK12, CDK13, CDK16, CDK17, CDK18, CDK2, CDK5, CDK7, CDK9, CDKL5, CHEK1, CHEK2, CHUK, CILK1, CIT, CLK1, COQ8A, CSF1R, CSK, CSNK1A1, CSNK1D, CSNK1E, CSNK1G3, CSNK2A1, CSNK2A2, DAPK1, DDR1, DDR2, DSTYK, DYRK1A, DYRK1B, EGFR, EIF2AK1, EIF2AK2, EIF2AK3, EIF2AK4, EPHA1, EPHA2, EPHA3, EPHA4, EPHA5, EPHA7, EPHB1, EPHB2, EPHB3, EPHB4, EPHB6, ERBB4, ERN1, FER, FES, FGFR1, FGFR2, FGFR3, FGR, FLT4, FRK, FYN, GAK, GSK3A, GSK3B, HCK, HIPK1, HIPK2, HIPK3, IGF1R, IKBKB, IKBKE, ILK, INSR, IRAK1, IRAK3, IRAK4, ITK, JAK1, JAK2, JAK3, KDR, KIT, KSR1, LATS1, LATS2, LCK, LIMK1, LIMK2, LRRK2, LYN, MAP2K1, MAP2K2, MAP2K3, MAP2K4, MAP2K5, MAP2K6, MAP3K1, MAP3K10, MAP3K11, MAP3K15, MAP3K2, MAP3K20, MAP3K3, MAP3K4, MAP3K5, MAP3K6, MAP3K7, MAP3K9, MAP4K1, MAP4K2, MAP4K3, MAP4K4, MAP4K5, MAPK1, MAPK10, MAPK11, MAPK14, MAPK15, MAPK3, MAPK6, MAPK7, MAPK8, MAPK9, MAPKAPK5, MARK1, MARK2, MARK3, MARK4, MAST3, MASTL, MELK, MERTK, MET, MINK1, MKNK1, MKNK2, MST1R, MYLK, MYLK3, NEK1, NEK2, NEK3, NEK6, NEK7, NEK9, NLK, NTRK1, NUAK1, OXSR1, PAK4, PDGFRA, PDGFRB, PDIK1L, PDPK1, PHKG2, PI4KA, PIK3C3, PIK3R4, PIKFYVE, PIM1, PIM2, PIM3, PIP4K2A, PIP4K2B, PIP4K2C, PKMYT1, PKN1, PKN2, PKN3, PLK1, PLK4, PRKAA1, PRKAA2, PRKACA, PRKACB, PRKCA, PRKCB, PRKCD, PRKCI, PRKCQ, PRKCZ, PRKD1, PRKD2, PRKD3, PRKDC, PRKG1, PRKX, PTK2, PTK2B, RIOK2, RIPK1, RIPK2, RIPK4, RPS6KA1, RPS6KA2, RPS6KA3, RPS6KA4, RPS6KA5, RPS6KA6, RPS6KB1, SGK3, SIK2, SLK, SNRK, SRC, STK10, STK11, STK16, STK17A, STK17B, STK3, STK33, STK35, STK36, STK38, STK38L, STK39, STK4, STRADA, SYK, TAOK1, TAOK2, TAOK3, TBK1, TEC, TEK, TESK1, TESK2, TGFBR1, TGFBR2, TNIK, TNK1, TNK2, TP53RK, TRRAP, TTK, TYK2, TYRO3, ULK1, ULK3, WEE1, YES1

Column: 41598_2019_50335_MOESM8_ESM.xlsx-sheet_1-Kinase_name
Caption: in line with reported potencies of the selected compounds (Fig. 5f, and Suppl. Table **7**)  Supplementary table 7
Genes (243): AAK1, ABL1, ABL2, ACVR1, ACVR1B, ACVR2A, AKT1, AKT2, AKT3, ARAF, ATM, BCR, BLK, BMP2K, BMPR2, BMX, BRAF, BRD4, BTK, CAMK1, CAMK1D, CAMK2D, CAMK2G, CAMK4, CAMKK1, CAMKK2, CASK, CDC42BPA, CDC42BPB, CDK10, CDK11B, CDK12, CDK13, CDK17, CDK2, CDK5, CDK6, CDK7, CDK9, CHEK1, CHEK2, CHUK, CIT, CLK1, CLK2, CLK3, CLK4, COQ8A, CSK, CSNK1A1, CSNK1D, CSNK1G2, CSNK1G3, CSNK2A1, CSNK2A2, DAPK1, DAPK2, DDR1, DYRK1A, DYRK1B, DYRK2, EIF2AK2, EIF2AK4, EPHA1, EPHA4, EPHB2, EPHB4, EPHB6, ERN1, FER, FES, FGR, FYN, GAK, GRK2, GRK6, GSK3A, GSK3B, HCK, HIPK1, HIPK2, HIPK3, IGF1R, IKBKB, IKBKE, ILK, INSR, IRAK1, IRAK3, IRAK4, ITK, JAK1, JAK2, JAK3, KALRN, KSR1, LATS1, LATS2, LCK, LIMK1, LIMK2, LRRK2, LYN, MAP2K1, MAP2K2, MAP2K3, MAP2K4, MAP2K5, MAP2K6, MAP3K1, MAP3K11, MAP3K2, MAP3K20, MAP3K3, MAP3K4, MAP3K5, MAP3K7, MAP4K1, MAP4K2, MAP4K4, MAP4K5, MAPK1, MAPK10, MAPK13, MAPK14, MAPK3, MAPK7, MAPK8, MAPK9, MAPKAPK2, MAPKAPK3, MARK2, MARK3, MARK4, MAST3, MERTK, MINK1, MKNK1, MKNK2, MLKL, MYLK, NEK1, NEK3, NEK7, NEK9, NLK, NTRK1, NUAK2, OXSR1, PAK2, PAK4, PASK, PDGFRB, PDK1, PDK3, PDPK1, PHKG2, PIK3C2B, PIK3C3, PIK3CD, PIK3CG, PIK3R4, PIKFYVE, PIP4K2A, PIP4K2B, PIP4K2C, PIP5K1C, PKN1, PKN2, PRKAA1, PRKACA, PRKACB, PRKCA, PRKCB, PRKCD, PRKCH, PRKCQ, PRKD2, PRKD3, PRKDC, PRKG1, PRKX, PRP4K, PTK2, PTK2B, PTK6, RIOK2, RIPK1, RIPK2, RIPK3, RNASEL, ROCK1, ROCK2, RPS6KA1, RPS6KA2, RPS6KA3, RPS6KA4, RPS6KA5, RPS6KB1, RPS6KC1, SGK3, SIK2, SLK, SNRK, SRC, STK10, STK11, STK16, STK17A, STK17B, STK24, STK25, STK3, STK33, STK35, STK38, STK38L, STK39, STK4, STRADA, SYK, TAOK1, TAOK2, TAOK3, TBK1, TEC, TESK1, TGFBR1, TGFBR2, TNIK, TNK2, TP53RK, TRRAP, TTN, TWF2, TXK, TYK2, ULK1, ULK3, WEE1, WNK1, YES1, ZAP70

Column: 41598_2019_50335_MOESM2_ESM.xlsx-Sheet_1-protein_name
Caption: peptides was used as a proxy to estimate capturing efficacy (see also Supplemental Table **1**)  Supplementary table 1
Genes (284): AAK1, ABL1, ABL2, ACVR1, ACVR1B, ACVR2A, ACVR2B, ADCK1, ADCK5, AKT1, AKT2, ARAF, ATR, AURKA, AURKB, AXL, BCR, BMP2K, BMPR1A, BMPR1B, BMPR2, BMX, BRAF, BRSK2, BTK, BUB1, CAMK1D, CAMK2B, CAMK2D, CAMK2G, CAMK4, CAMKK1, CAMKK2, CDC42BPA, CDC42BPB, CDC42BPG, CDC7, CDK10, CDK11B, CDK12, CDK13, CDK14, CDK16, CDK17, CDK18, CDK2, CDK4, CDK5, CDK6, CDK7, CDK8, CDK9, CDKL5, CHEK1, CHEK2, CHUK, CILK1, CIT, CLK1, CLK2, COQ8A, COQ8B, CSF1R, CSK, CSNK1A1, CSNK1D, CSNK1E, CSNK1G3, CSNK2A1, CSNK2A2, DAPK1, DAPK3, DDR1, DDR2, DSTYK, DYRK1A, DYRK1B, DYRK2, EGFR, EIF2AK1, EIF2AK2, EIF2AK3, EIF2AK4, EPHA1, EPHA2, EPHA3, EPHA4, EPHA5, EPHA7, EPHB1, EPHB2, EPHB3, EPHB4, EPHB6, ERN1, FER, FES, FGFR1, FGFR2, FGFR3, FGR, FLT4, FRK, FYN, GAK, GSK3A, GSK3B, HCK, HIPK1, HIPK2, HIPK3, IGF1R, IKBKB, IKBKE, ILK, INSR, IRAK1, IRAK3, IRAK4, JAK1, JAK2, KDR, KIT, KSR1, LATS1, LATS2, LIMK1, LIMK2, LRRK2, LYN, MAP2K1, MAP2K2, MAP2K3, MAP2K4, MAP2K5, MAP2K6, MAP3K1, MAP3K11, MAP3K15, MAP3K2, MAP3K20, MAP3K3, MAP3K4, MAP3K5, MAP3K6, MAP3K7, MAP4K2, MAP4K3, MAP4K4, MAP4K5, MAPK1, MAPK11, MAPK14, MAPK15, MAPK3, MAPK6, MAPK7, MAPK8, MAPK9, MAPKAPK3, MAPKAPK5, MARK1, MARK2, MARK3, MARK4, MAST3, MASTL, MELK, MERTK, MET, MINK1, MKNK1, MKNK2, MYLK, MYLK3, NEK1, NEK2, NEK3, NEK6, NEK7, NEK9, NLK, NTRK1, NUAK1, OXSR1, PAK4, PDGFRA, PDGFRB, PDIK1L, PDPK1, PHKG2, PI4KA, PIK3C3, PIK3R4, PIKFYVE, PIM1, PIM2, PIM3, PIP4K2A, PIP4K2B, PIP4K2C, PKMYT1, PKN1, PKN2, PKN3, PLK1, PLK4, PRKAA1, PRKAA2, PRKACA, PRKACB, PRKCA, PRKCB, PRKCD, PRKCE, PRKCI, PRKCQ, PRKCZ, PRKD1, PRKD2, PRKD3, PRKDC, PRKG1, PRKX, PTK2, PTK2B, RAF1, RET, RIOK2, RIPK2, RNASEL, ROCK2, RPS6KA1, RPS6KA2, RPS6KA3, RPS6KA4, RPS6KA5, RPS6KA6, RPS6KB1, SGK3, SIK1, SIK2, SLK, SNRK, SRC, STK10, STK11, STK16, STK17A, STK17B, STK25, STK3, STK32C, STK33, STK35, STK38, STK38L, STK39, STK4, STRADA, STRADB, SYK, TAOK1, TAOK2, TAOK3, TBK1, TEC, TEK, TESK1, TESK2, TGFBR1, TGFBR2, TNIK, TNK1, TNK2, TP53RK, TTK, TYK2, TYRO3, ULK1, ULK3, WEE1, WNK1, YES1
